Paper: PMC4942736
Gene lists read by software from the paper's tables and supplementary files (Rummagene). Names were converted to human gene symbols, whatever the organism studied; row order is not kept.

Column: main.nxml--Unnamed_0
Caption: expected, both for healthy participants and critically-ill children. These data are also presented in **Table 2**  Logarithm of Fold activation for each modality: Visual, Somatosentory and Auditory.Activations for brain areas with anatomically well-defined lesions are indicated by a symbol (*) and in bold fontRightC1C2C3C4C5C6C7C8C9C10S1S2S3S4S5
Genes (9): C9, C7, PSMD1, C2, RPS5, C6, C3, C12orf57, C5
